Gene lists read by software from the paper's tables and supplementary files (Rummagene). Names were converted to human gene symbols, whatever the organism studied; row order is not kept.

Genes (7): TKTL1, GOLIM4, FTCD, LAMP1, GTPBP6, SLC25A31, GET4
Column: gkaf420.nxml-Table_1a-Gene_name

Genes (11): NAA10, LSM14B, OPRL1, LRRC56, ANKZF1, EXOSC1, INSIG1, LRFN4, SLC2A4RG, CD47, KHK
Column: gkaf420.nxml-Table_2a-Gene

Genes (6): BRCC3, KIF26A, ABO, CDH24, PCNX2, LPIN2
Column: gkaf420.nxml-Table_2b-Gene

Genes (17): PCNX2, LPIN2, KHK, NAA10, SLC2A4RG, CD47, OPRL1, KIF26A, INSIG1, ABO, CDH24, ANKZF1, LRRC56, LSM14B, BRCC3, LRFN4, EXOSC1
Column: gkaf420_supplemental_file.docx-0-Gene; gkaf420_supplemental_file.docx-1-Gene; gkaf420_supplemental_file.docx-2-Total_Targets_2

Paper: PMC12230723
